Paper: PMC6440839
Gene lists read by software from the paper's tables and supplementary files (Rummagene). Names were converted to human gene symbols, whatever the organism studied; row order is not kept.

Column: NIHMS1509636-supplement-1.docx-0-Antigen
Caption: (197 probesets), and a third smaller 11-probeset cluster (Gene Cluster 2) (Figure 1a; Table **S1**)
Genes (13): EIF4EBP1, NBN, MYC, RPS6, ADK, AKT1, BIRC5, GAPDH, ACTB, BCL2, MCL1, SLC29A1, EIF4E

Column: NIHMS1509636-supplement-1.docx-2-Gene
Caption: (197 probesets), and a third smaller 11-probeset cluster (Gene Cluster 2) (Figure 1a; Table **S1**)
Genes (7): MYC, BCL2, MCL1, NBN, ACTB, UBC, BIRC5

Column: NIHMS1509636-supplement-Sup_Table_1.xlsx-Sheet1-Unnamed_2
Caption: 1 (197 probesets), and a third smaller 11-probeset cluster (Gene Cluster 2) (Figure 1a; **Table S1**)
Genes (300): PLCL2, ZC3H6, POLR1B, TTF1, SOS2, NEURL2, SND1, TNK1, POLR3D, USP6NL, RPS17, DERL1, ITGA7, UGGT2, EIF3M, BRD10, ANGPTL2, NAT10, ALDOC, CNKSR2, RIC1, LTA4H, RPS28, CMBL, ZCCHC2, EIF3E, EIF5A, FAH, MACROD1, JAKMIP2, CDKN2A, JADE3, LRIG1, MYDGF, RUBCNL, STAR, CCR7, CLEC5A, MAP4K4, OLA1, SGPL1, RPL27A, WSB2, SUMF2, AKTIP, DPCD, PARP9, ANXA1, TRIM38, LIMA1, CASZ1, CLN6, NOC2L, IL37, RPL29, NFYA, SH3RF3, DNAJC12, RPL4, KAT2B, MAP3K20, BZW2, CHRNA3, KIAA1191, KIAA0040, RSL1D1, SLC43A1, ADAM9, RUNX1, RPL37A, DDR1, LDHB, RPL38, MOCS2, PHLPP2, C19orf12, FNBP1, KLF8, VDAC1, PSMB5, MTCL1, SLC25A23, TRDMT1, ZFP28, PPP4R3B, STOM, SNX30, CCDC86, PTDSS1, MRPS27, MFN1, MTHFD1L, TMEM131L, PDPK1, RTCB, TAPT1, RPL12, TRAF7, ENO1, PCGF3, KIF26A, UEVLD, GPI, RPL10A, MAP3K14, MRPS25, TMEM101, TOX2, COMMD9, CHD6, TUFM, VARS1, KIDINS220, ATG2B, PAICS, CRLF3, BLTP1, ACY1, ANK1, TXN2, CPNE7, ATG12, ARPP21, BGLAP, RPL31, RAPGEF6, CERK, C1QBP, MTFP1, KATNAL1, PHB2, CANX, HECTD4, FAM199X, CHID1, DYRK2, LTV1, BBX, RPL14, PROCR, SPAG6, RPLP0, CYC1, HSP90B1, RPL5, TAB3, SRM, CGRRF1, RUNX3, LRP8, TIMM13, ASXL1, SLC2A13, SSBP2, MRPS15, HMBS, SFXN4, CRMP1, AQR, TMEM64, EIF3B, MTUS2, MATR3, NPM3, RAP2C, MARVELD1, OAF, LEF1, EIF3I, UQCRH, ROR2, DTNBP1, CLPB, ZNF75D, RUBCN, BACH2, RPL26, NLE1, GMDS, ATIC, SCARB2, ERBIN, SPRYD4, RPS10, CCT3, RPS13, CD59, TMX4, COX5A, GID4, PLEK, HDGF, NIPSNAP1, BTN2A1, KLHL20, DUS1L, ZNF318, PELP1, CHST15, MTMR9, MRPL52, SUPT3H, GCAT, UBL3, ADISSP, BMI1, EPC2, PCCB, MFHAS1, FTL, PHLDB2, HADH, EEF1G, ZNF124, MAML3, IMPDH2, RPS9, PNPO, CCDC81, ZNF45, FAM162A, XIAP, AFF1, RPS18, ZNF682, RPL13, RPS3A, MTSS1, RPS6, MVB12B, ADAT2, NME4, PA2G4, LRPPRC, IRS1, HMGA1, MPP7, MCRIP2, RPL35, NPM1, EIF4B, RPL37, RPL36A, FKBP11, RPL6, EIF2A, PPP3CC, NUDT5, ANGPTL6, KIF9, MRPL4, RPL7A, ARID1B, PABPC3, RPL7, USP45, TCF12, RPL21, AHCY, PABPC4, ACSS1, NAP1L1, RUFY3, DYNLT3, GLMP, CD24, ISOC2, PLXNB1, NOB1, PSMG1, CCDC85B, DAZAP2, RRP12, PLK1, ACAP2, ECE2, TPI1, COX4I1, TNKS, SLC25A42, TFEC, RAD23A, DNPH1, ZNF211, TOMM40, MXD1, NEDD4L, TRAF5, MAPKAPK3, MED14, HM13, ARMC6, WDR74, MS4A3, GBGT1, RPL3, FMNL3, EEF1B2, FAM110C, TADA2B
